Paper: PMC11086901 (part 3 of 6)
Gene lists read by software from the paper's tables and supplementary files (Rummagene). Names were converted to human gene symbols, whatever the organism studied; row order is not kept.

Column: pbio.3002607.s028.xlsx-KnightADRC_ROSMAP-S5_Data_Overlap_of_significant_genes_between_Knight_ADRC_and_ROSMAP_cohorts
Genes (2056): MRFAP1, CHM, SAMD4A, DFFA, ZNF540, ENO2, ACAD9, SLC4A11, FAM174A, CAB39, CALM3, SANBR, STK40, SNRPA1, ZFAND3, TSPYL4, TCEAL6, ZDBF2, GIGYF2, DPM1, CSE1L, TOR4A, NMNAT2, PITHD1, PLOD1, EMC4, TRMT112, EMCN, RHOJ, FCHSD2, SERTM1, TBL1X, LMBRD2, AAGAB, SESN2, EPHA5, GRIA3, MTX2, PAQR6, ATP5PD, SYNPR, NUDT16, FAXC, KDM5A, TMEM18, TCEAL8, TRIM56, ZBTB16, VCPKMT, PPM1E, PRPF38A, PPP2CA, CDO1, HABP4, PLAA, SIAE, PSMB7, STXBP5L, NCALD, MRPL20, APEX1, CYRIA, KCNAB1, CALM2, RRAD, NUP155, RELA, LMO4, CHMP4A, PCTP, TLR10, SV2B, ZIC2, CYSTM1, DIRAS2, NIPBL, CRYM, LSMEM1, LIN7B, CYYR1, MRAP2, ABL1, ADCYAP1R1, AJUBA, SCMH1, ARL1, ENTPD1, CHCHD1, BCLAF1, HYAL1, CNTFR, FABP3, BAZ1B, C9orf72, SLC7A5, UNC119B, INA, ASAH2B, NRG2, PRNP, ATP6V1C1, CSPG4, PTBP2, PAPSS1, FCGR1A, SMIM10, AK1, EFEMP2, SCG2, CEP104, KMT2E, MAP2K7, PPP2R2B, LRCH3, GOLT1B, INSR, ZNF215, NIBAN2, CNOT6, FZD4, SMTN, AP1G1, VAMP4, ASAP1, RWDD2B, PFDN4, MAP3K20, ERGIC1, BABAM2, NECAP1, CCT2, TIPE3, EEIG2, MYCT1, HNRNPH2, SMOX, AKT1S1, HLF, EIF5B, MRPS21, MRGPRF, CTDNEP1, PIAS4, TOMM20, MTMR3, NDUFA1, MBP, TRIB2, GAP43, TRIP13, IGBP1, PSMG2, PPP1R7, DDHD2, SRPRA, LATS2, BMPER, STON1, HLA-DQA1, PFDN2, PTTG1, UTP15, CFAP20, PARM1, GPR161, ITM2B, ST8SIA3, UQCRC2, CS, BCAT1, PPT1, SLC39A11, SH3GL2, VAMP1, CALB1, DNAJB14, CDC27, KLHL5, CDKN3, IL36R, LASP1, CLVS2, SCN8A, PDE9A, RRAGA, ESYT1, ISY1, PSMA3, TMEM184B, DENND2A, TP53INP1, RPP30, GLMN, MAP4K4, ABRAXAS2, BUB3, COPS2, RPGR, ZMAT4, RABGAP1L, GDI1, MAP2, PTS, UBE2V2, SSX2IP, GNPDA2, ANAPC16, MT-ND4L, RPE, MAPKAPK2, OLA1, PVALB, BNIPL, FH, PRKAR2B, IFIT1, C3orf80, PRKX, CEBPZOS, PPM1L, DCTN6, RAD51C, JADE2, ZNF554, UNC5D, CDH4, GHITM, NAE1, BTBD3, KCTD16, UBAP2, THOC3, KIF1C, ITFG1, TAGLN3, NKRF, NAPG, ARV1, DDX28, NSMCE3, PDHX, MAP4, LRRC8B, TSPAN7, SKP1, ARHGAP35, SLC19A1, ZNF853, CNTNAP2, STS, BTF3L4, KCNC2, TACR1, MT-ATP6, ATP1B1, ATP5PB, GSPT2, SLC9A6, EID2B, CLSTN3, NIF3L1, GAREM2, SIDT1, RRP8, CITED2, TRAP1, ITPK1, STAT4, TWF2, SPTSSB, NEK7, GJC1, PSTK, LNP1, GUCD1, CPSF3, NKAIN3, ATL1, TBC1D16, SLC27A5, MDGA1, LONRF2, SEH1L, RAB18, SLC6A15, ARPC3, UBQLN2, GATA2, IPCEF1, GUCY1B1, CHL1, MYSM1, GRAP, HPRT1, DNAL1, NECAB1, NOSTRIN, HAS1, MYL12B, ARF4, BPTF, EIF2B3, DSE, GARS1, MOCS1, ITGB5, PREPL, PTPN3, CISD1, MICU3, MAGOH, RIPOR3, FGF12, PPIP5K1, TCEAL7, ZCCHC24, KIAA1143, USP42, CLTC, EXTL2, PREP, PTPN14, COG6, TCF15, NHERF2, RNF24, ABCC12, TSPAN11, GALM, TNS1, CTBP2, TFB2M, GNL2, TFB1M, F10, SDR16C5, EIF1B, RPL26L1, CD47, LANCL3, CCDC69, EEF1E1, BMP1, TIPE1, ATP1A1, HSD17B11, VWC2, DSTN, ORAI2, NDRG4, AP2S1, NEFL, TRAPPC11, NT5DC2, MPRIP, PXDC1, TMEM60, TBX2, DIPK1A, ZNF530, LZTFL1, HDAC1, ARPC5L, CDH24, GPAT3, NRIP3, B4GALT2, NAP1L2, PLEKHB1, MAP10, RUFY3, ITGA10, ZNF57, IER3IP1, SS18L1, TNS2, CRTAC1, MAFG, NAA20, MRPL3, PRKACB, PCMT1, RAB31, STYK1, PSMB2, POP7, DCAF6, SNURF, WASL, MXD4, PGF, RHNO1, PAK4, MTMR1, RAB39B, RMP64, STAM, ETS1, FAM219A, ZNF860, MARVELD2, ZNRD2, EIF5A2, FGFRL1, DNAJC1, ARHGEF3, LYPD6, RABEPK, HIGD1A, KIFAP3, PRPF19, IFT25, IAH1, CPLANE2, PEG10, FANCM, CA10, VDAC1, KCNG3, ZNF280B, HHIPL1, AKAP5, OLFM3, KIF5B, PSMA4, UBE2N, CDK5RAP2, AASDHPPT, YPEL5, AIF1, MZT1, IQCE, EP300, UCK1, STAU2, NPY5R, SRD5A1, TCF7L1, YWHAG, CAMK4, PROCA1, PSMD6, PRKCI, RTN4IP1, FZD9, DGKI, KAT6A, TMEM70, ETV4, CHRM2, ABHD12B, SLC35E3, LMO7, COPG1, BMERB1, SIPA1, ST8SIA6, TENT5A, ZNF483, MAPKAP1, ZNF562, NFIC, NSF, MAS1, CSRNP3, EDC3, MTFMT, TAC1, TRUB1, SFR1, VARS1, PMAIP1, EHD3, CLDN16, AP3S1, ZC2HC1A, OXCT1, SLC25A40, CNST, CASQ1, PTPN21, NME1, TMEM178A, ROBO2, MARCHF8, NFIA, ARHGAP10, RTCA, WWC1, SPIN3, SPRYD3, ELOVL6, C20orf96, COQ3, GRB2, RAF1, ATAD1, SLC25A14, CARD10, YWHAH, NKD1, TRPS1, ZCCHC12, COMMD1, PNMA3, HSPA1A, ATPAF2, PIN1, INPP5F, DPYSL3, SERPINH1, CYCS, AVL9, CHD9, PRRG2, TARS2, MPP1, GXYLT1, ZNF609, ATG5, NANOS1, STMN1, TCF7, SYT1, CTDSP2, NPTN, MED31, ZNF813, KCNK1, CHST12, MRPL15, UPB1, BAG4, RBM38, DPY30, PROSER2, SEC14L1, SRSF7, CFAP53, CALD1, TGFB3, GSTO1, SERINC1, RAP1GDS1, ZNF618, ANKRD9, DYNC1I1, DSN1, KTN1, UBAC1, RSF1, ANAPC7, DACH2, OXGR1, PXDNL, KANK2, CDK5, SYT4, MCHR1, FOXJ3, ANKS1A, TAF4, BAAT, RBFOX2, CDK7, MTMR7, DMXL2, DCAF12L2, TCERG1, SV2A, EIF4E3, AKR1C1, SDHAF4, VCAN, TRAM2, HTR5A, HMOX2, LDB2, WDR7, CCK, CCNB1, MT-ND6, FERRY3, FOXC1, KLHL7, MRPL57, RGS4, RELCH, MED10, COA3, NIPSNAP3A, BRIX1, KLHDC8B, EIF4E2, GIT1, ARHGAP20, TSPAN13, HPCA, TRAK1, UBLCP1, SLTM, TTC1, DCLK1, UTP25, SYNDIG1, CCKBR, C17orf100, SOD1, ABITRAM, NDUFB4, VANGL1, BEX1, COPG2, SLC9D1, EAF1, APP, ANKRD46, GRIA4, VSNL1, SPECC1L, GJD2, MAP3K3, TRPC1, GPER1, MT-ND4, TRDN, LGALSL, VPS29, MBNL2, ENTPD3, CYP7B1, KIFBP, POLR3F, RASGRF1, ZNF768, SLC8A1, TBK1, NUDT10, OPA1, CMTM4, VRK3, EPHA4, TRIM36, LRRC8A, PGPEP1, RAPGEF1, ATP5F1A, MTERF3, PSMB3, MAGED1, GLOD4, PGR, NIPSNAP3B, FBXW4, BLOC1S5, SNX10, GTF2B, FSTL5, FYN, UQCC1, PLCD3, HIPK2, SMOC1, TFG, ARHGEF19, PPME1, APOL2, ZDHHC21, SUPT7L, BTF3, COPS8, TM2D3, RCAN2, FAM162A, SLC4A10, MAD2L1, SYN2, COQ6, KCNQ5, MAGEE1, ZNF664, ACTR10, USHBP1, CCDC28A, TXNL1, MOCS2, NETO1, PRICKLE3, ZBTB24, ATP6V1G1, MCM4, ZMYM6, ABCE1, TLL2, VPS36, TRIP10, PGRMC1, NOTCH1, LRRTM2, CDH12, SCN1A, BEX2, BCAS2, NFATC3, C17orf75, GNA12, LMLN, ACVR1C, PAQR5, SNAP25, GABRG2, DUSP1, RAE1, ATRN, PPP1R14B, ZNHIT6, POLR3K, TGFBR2, CALM1, TSPAN5, ENTPD4, LGALS8, TXN, ZNF500, FAM161B, KNOP1, VAT1L, ADAMTSL5, LRRC7, KRT5, GABRA4, TCEANC2, ZNF605, C11orf87, AFF2, RGL3, NSUN3, PRKCH, SLC29A4, ITPRID2, UBE2O, PEX5, ARF1, HCCS, NDFIP1, UACA, FANCE, ARHGEF9, SVOP, RAB6A, NDUFB5, CENPB, ARMCX2, PHF21B, ATP5IF1, TIGD5, CREBBP, ESD, USP24, ADAM33, RAB9B, RPN1, ZNF672, SYNJ1, PLCG1, UBE2E2, BCAS1, HPSE2, EIF3M, SETD2, RHOD, SEC23A, GSS, MT-ND1, PLXNC1, SLC25A18, HMGN5, SPHKAP, CEP152, C1orf115, CYP20A1, ATP5MC1, MRPL1, ZNF703, ENC1, SWAP70, HCN1, RDH14, MYO5A, PJA2, RBM17, MRPL30, GABRA3, MVB12A, VTA1, GID4, MT-CYB, RHOV, FAM241B, MRPL55, KRT222, NDRG2, RFK, ISCU, SLC17A6, NRN1, SRSF12, OSBPL2, GPR12, RNF112, RNF2, PDCD6IP, REPS2, MRPL32, FAR2, PYM1, TEAD2, ZHX3, LOXL1, CDC123, SLIRP, RAB3C, GPR22, ZNHIT3, SCPEP1, GOLGA8A, ANXA2R, RTKN2, WNK1, ZNF189, YEATS4, TXNDC15, AFAP1L2, BAG1, BRD3, CWF19L1, SNAP23, ERLEC1, GNG3, RPP40, CNNM3, SIAH1, COPS3, ZNF532, GRIA1, REST, SLIT2, IPO8, SMS, ZNF441, HEXB, BTBD7, CIZ1, BCAT2, EPCAM, VCPIP1, FAM167B, MARK1, CPM, STK16, CNR1, TARBP1, GNL3L, ATG16L1, CCT6A, ABO, AKT2, ISYNA1, CMBL, FKBP10, CIDEA, CERS1, VDAC3, ORC6, SLC4A1AP, IRF6, GIMAP6, ELOC, DDX25, NAPB, PLIN4, EPB41L3, BTBD8, MDH2, MAML1, RYK, NBEAL1, MAL2, FGD6, TMEM204, CCDC85C, MED30, ADRA2C, SNRPD3, NDUFA8, WDR54, EIF4G1, IK, ATP6V1H, LRRTM3, PDK3, GALNTL6, FAM53C, REEP1, UBA5, SSBP1, CCND3, ATF7, WDR17, SUMO1, PRMT7, RIMKLB, MT-ND3, SNCA, PDP1, SDHB, UST, RBMS2, ZIC3, FAHD1, YY1, RNF213, APOO, CFAP36, RNF113A, GRIN2A, PLCB3, NAA60, PANK2, MPHOSPH6, SUFU, LURAP1L, ANKRD18A, KLHL35, SNU13, ZNF682, ERCC3, ANAPC13, NOMO1, HSPB3, ACSL4, KCNQ3, DLX5, COPS7A, HTR2C, UBL5, DCPH1, PPP3R1, TBCA, RPL15, TCAF1, DCAF5, COG1, ABHD11, PRELP, HECTD2, SAMD1, FGF13, PINLYP, NATD1, PARVA, ADCYAP1, EXPH5, NDUFS5, PEX11B, HMG20B, PTH1R, SLC24A2, ECI1, MYOM1, MTPAP, SULT4A1, PRDX2, MKLN1, OCIAD2, SNCG, ABCA5, RTN3, PPIA, GLT1D1, TIE1, RNF175, PLEKHA1, ADCY2, HACE1, FAM221A, POU3F4, IFTAP, ORC3, H4C3, RPUSD2, NET1, PSMC6, ITIH5, GOT1, PFN2, PNISR, CDKL2, TTC23, NDN, SLC25A12, HMBOX1, MORF4L2, ZWILCH, SNRPB, ZFP41, DNM3, PDE1A, EEF1A2, LARP7, ARL4D, SNAP91, TTC38, TMEM33, SMPX, NRSN1, ATP8A1, TMEM35A, XRCC6, PCP4L1, TRHDE, WASF2, DNAJA2, VEGFB, TMX4, TMEM242, NSG1, ALS2, MRPL16, AGFG2, KLF6, LETMD1, OCLN, GREM2, ATP5MK, DLG3, PPIP5K2, DCAF16, VPS50, MTMR4, CCDC102A, FEM1A, HAMP, MEF2C, ABHD4, GALE, GLRX, TMEM185B, CARHSP1, RND2, CHST11, MTCH2, USP11, LCMT1, CMTM3, SELENON, RGS3, EID1, ACTR3B, MYT1, MAVS, RBFOX1, SZRD1, CHGB, MICU1, RPA3, TMC4, FTO, FGD5, C17orf67, ELAVL2, DAXX, ORC2, ZNF365, TFDP2, ZNF461, ABHD10, KCTD8, SOCS7, ANXA7, TMEM219, GDF11, PTPRO, SCG5, API5, FOXO4, PSMC4, MRPS6, MMP11, ZNF106, ASRGL1, PSMD3, PLCE1, RAB3A, OLFML1, TBCC, MAPK8, TCEAL1, PPWD1, ALDH1A3, JPT1, DIRAS3, COX6B1, ZFAND1, KPNA2, BAZ1A, BLOC1S6, ECE1, MEPE, CCN2, HARS1, ECD, NEFM, SPIN1, HOOK1, TPP2, ATP6V1E1, EXOC8, CLIP2, NLK, ARHGEF10, TINAGL1, NSRP1, MAPRE3, RRAGB, ABTB3, UBALD2, NPY, PSMC2, MOB3A, SRSF2, ACTB, HEY1, UBXN7, TMEM209, SYNE2, CCDC184, CTNND2, STX8, FBXO28, BBS7, SPOCK1, CCT8, WWC3, RNF135, ACP1, CUTA, NDUFA9, DNAJC16, ANKRD11, EFNB1, TIPRL, TRMT10C, SPEN, TLE1, KIF3A, EIF4A2, GTPBP6, CIPC, PCSK2, DHX57, C1QBP, BGN, DYNC1LI1, PMS2, NRXN3, ACTG1, SYT16, ZNF267, ATXN7L3B, EHMT1, ZNF438, PAIP2B, GRM1, AKR1C3, MAGEL2, MRPS10, SLC22A3, TRO, KRAS, OR7C1, TRIM41, DNAJC12, DGUOK, CEP15, HSPA12A, ACTR6, CD200, ELMOD1, PRKD2, SMIM3, PPARA, WASF1, TUBGCP5, ZNF623, COX18, TAF9, CAP2, CCDC62, PLK2, SCOC, MARCHF11, RAB7A, ALAS1, SCAND3, ZWINT, RAB11A, METTL8, CFAP157, PAK1, DOK1, NELL2, EIF2S3, OAT, SRSF5, NDUFA5, DNM1L, SYNM, CEP170, FAM234B, UBE2T, TSPYL1, NDUFAF1, CRYBB3, PPP1R2, PKP4, CISD2, TNFAIP1, TRMT6, TTC33, COX7B, COX19, DDX24, UGCG, SARS1, LASP1NB, PABPC1L2B, SUB1, SPRYD7, OCRL, CHCHD7, GPR19, NDUFAF4, RABGGTB, TAF3, RANBP6, SUCLG1, C1D, SH3BP2, FUNDC1, TGFB1, MFSD6, DNAJC6, CD34, KIF26A, TMEM14A, NDST3, AUH, PIP4K2C, PCSK1, TAX1BP1, GPI, SPRY4, PITRM1, KCND2, GLRX2, DLEU7, RINT1, RBMS3, HERC1, ADGRF5, CDK14, PRDX5, TSPYL5, GPM6A, PAPSS2, USP5, CTSA, NDFIP2, RLF, CCDC6, CGNL1, SAMD12, HIPK1, LYSMD2, UQCR10, ELOVL4, STAR, TBC1D20, EPHA7, YTHDF2, RPS6KC1, EYA2, TBC1D9, CDK13, TCEAL5, SPCS3, CFL1, VSTM2A, SCN7A, ZNF25, SENP3, LEF1, XTBD1, ZNF740, SCFD2, RNF216, HPF1, DHX35, FIBP, WDR75, SMAP2, TBX3, YWHAE, RALGAPA2, CBX3, NPPC, CACNA2D1, SLC3A2, AIFM3, ZFHX4, FGFR1, GTPBP10, FOXF2, OXA1L, KMT5A, RXRA, PLCB2, NUDT21, MSRB3, PPP3CB, SSB, COX7A2, CYRIB, PSMD5, UTP11, LAMP5, NDUFA2, TMEM150A, PLPPR5, SLC25A4, ARL6IP5, CCNA1, PDP2, TRAPPC13, BAZ2A, MXI1, OAF, FGF14, EID2, MEX3A, KLHL36, ZBTB20, CHD2, CADPS, RAB12, ZNF92, PLS1, SMIM18, MAFK, TGFB1I1, VSTM4, SGPL1, GIMAP7, LILRB4, TCEAL2, FAF1, CUL2, SOSTDC1, CASD1, PIGK, MT-ATP8, PLPPR4, CTXN2, DRC11, HS6ST3, ITGA1, UROD, PFDN1, COMMD3, ATP5F1C, RAB4B, OXR1, EHD2, CDC42, CDC50A, BZW2, RORA, DYNLT3, TBC1D2B, LAMB2, TRAF7, CHRNB1, NUP35, ZNF552, SERPINI1, ARMCX1, MORC4, ZNF346, PPP1R26, PPP3CA, MPC2, PDCD2L, CKMT1A, ZNF366, P2RY14, DCBLD1, ARL6, SMARCC1, AP4B1, RAB6D, EBNA1BP2, ATOH7, BRD10, C5orf63, RILPL2, ANXA6, TNS3, DDX20, MAGEH1, ECHDC2, NDUFS3, IL3RA, PDE4DIP, NUP93, TSPAN14, PNMA8C, TM2D2, MRPS35, SPTBN1, BCAM, JAZF1, SYAP1, LRP5, TEX261, TDO2, FBXO34, TUBA4A, RSPO2, UCHL5, PPIC, MDH1, RBM6, NAV3, TASP1, TLN1, SFXN5, AGK, NSG2, NDUFB3, ESRP1, PSMA1, ARMCX5, CAMK2D, TRIM8, DZANK1, MLLT11, RXRG, RASSF3, ADAM23, ZHX2, CRYBB1, BCORL1, CALY, MGLL, XPNPEP3, SPINK8, DOCK6, MSI1, MFSD11, COXFA4, CHST14, SST, SLC5A3, STXBP5, GNAS, MRPL45, SEC14L5, TIMM23, C2orf80, WIPF2, SOX12, PARP16, SCAMP1, MLEC, DNAH12, OMG, DDX1, GPR158, KGD4, NFYA, TPST2, SOWAHB, MYG1, DPP10, BOLA3, TRIM46, ALDH1B1, ADAMTSL3, NIFK, ATP5MJ, NELL1, GCA, ATP8A2, WDR47, SYBU, PTH2R, TRAK2, YKT6, MAPK9, MT-CO1, LAMB1, TMX3, MRPL44, STMN2, WBP1L, OPCML, OSTF1, GRPEL1, GLRB, GPHN, ATP6AP2, SUSD4, NOP16, ZMYND10, DNAJC19, TUBA1B, ARID1A, UFM1, AKAIN1, LSM11, CREG2, MRPS30, MSANTD4, TUBB2A, AAMP, ERH, ANP32B, FEN1, MAGED2, SMIM17, SLC25A3, VPS37B, MOAP1, TRIM23, DPP8, BLVRA, MTURN, GDAP1, H2AC25, PRPF39, AKAP6, ATP5F1B, RCC1, STEAP2, SLC12A7, LIPC, ZNF71, USP46, INO80C, BCL7C, RNF187, UQCRC1, CKMT1B, CD99L2, CSTF3, POLR3A, CHCHD2, EXOC1, LRRC49, CORO6, SYDE1, EGFL8, CLTA, TNFAIP2, HIGD1B, FBXL2, ZNF416, OBI1, MAGEF1, MRPL17, DLC1, CMPK2, GLRA3, TBCB, PDGFRB, NECAP2, GABARAPL1, RILPL1, PSMD14, MAP2K4, PNMA8A, TATDN3, STK32A, UCHL1, GABRB3, STXBP6, NAP1L3, ZFHX3, ARPC1A, SMG6, EPDR1, CYP1A1, BRD4, DOCK1, GOT2, ARL8B, PTX3, ENAH, ZNF462, IHO1, RTN1, EBF1, EPB41L4A, MPZL1, MRPL21, PCDHGC5, PYGM, ZNF467, SMKR1, DTD1, RNF128, FBXO40, CACNG5, SLC35C1, BAZ2B, PSMD12, ZNF395, AP2M1, NFKBIB, MT-ND2, APLF, TCF3, PRMT2IP, CTDSPL, CSPP1, ATF2, FAM216A, POLDIP3, RBPMS, SEC31A, SLC1A6, TMEM41B, RANBP1, ATG14, KAT6B, FAM89A, CDH8, ZNF423, ATP10A, COX5A, NDUFB1, ACAD8, ANO3, FARSB, NKX6-1, BEND6, PPFIA1, NDUFB6, GABRB2, LRRC40, ERC1, C11orf58, IFT80, GNL3, TBC1D30, COX11, HEATR5B, SLC16A7, ST6GALNAC6, TTC9C, TMEM120A, SH3BGRL2, IMMT, COX7A2L, ST6GALNAC4, POLR2K, NHLRC1, FMO3, AKAP11, GSG1L, CDK11B, KYAT1, PARD3, ATL2, PSMA5, ANKMY2, SLC7A1, PSMB4, MCF2, CES4A, SNCB, MTPN, KMT2C, GAS2L1, RTL8C, ZNF138, ATMIN, NFE2L1, GRIK2, ORMDL3, ARF5, SLC16A2, BLOC1S2, LNX1, PROB1, NKX2-2, AFAP1L1, RBM23, CPNE4, FIG4, TERF2IP, TUBB, SEPHS1, FHL3, CUL1, NADK, SLC2A13, SV2C, ERICH3, NFIX, SERPINF1, MTSS2, ATP6V1G2, EPHX4, THNSL1, FAM3C, PAWR, CDH9, PRKCE, DYNC2LI1, SERPINB6, HS6ST2, MIX23, SLC32A1, B4GAT1, TRIM37, KHDRBS1, ROCK1, ZBTB47, THOC7, TP53INP2, ZDHHC13, CAMLG, STEEP1, SOX13, PROM1, B3GALNT1, EAPP, PC, EBAG9, ZDHHC17, SNX33, ABCC6, AREL1, BEX4, RMND1, TRNT1, GABRA1, SPACA6, FOXO3B, RALBP1, TTBK2, TXNDC9, TAFA2, SUCLA2, SASH1, PHACTR3, DAG1, RGL2, ATP6V1D, OTULIN, NAP1L5, C1orf216, PCYOX1L, TPD52, NEUROD6, EXOSC9, CEP112, ACP2, ATOH8, TCAP, CHN1, ATP6V1A, CYP4X1, JPH1, C2CD5, NFIB, MBLAC2, SNTA1, FERMT1, MCM7, ZNF621, FLT3, PGAP4, ABCF3, EIF2A, TPM3, HENMT1, COX6C, FAM43A, ITGA11, SCARB1, TYRP1, ISCA1, EPM2AIP1, STPG1, MLLT6, RAB43, NUDT11, CD83, IKBKB, B4GALT6, NKIRAS1, ATP9A, FMNL3, GPRASP2, ACOT7, CYTH3, FAM81A, FGF9, MFSD8, TUSC3, DCK, TMSB10, YWHAZ, PDE12, URI1, JMJD6, MTMR6, ZNF658, RETREG1, GPR137C, AMPH, ELAVL4, SIM2, ARL6IP1, ADAM22, EMC9, PSMD4, ZBTB7B, GAD2, CHIC1, WDR12, TUBB4A, SLC7A14, SPINT2, POPDC3, ATP6AP1, C4orf33, IBA57, ABCG5, C10orf88, FAM107A, MECR, MACO1, TCEAL4, NDRG3, CDH18, MEAF6, GNG2, PEAR1, HYLS1, MSTO1, DCTN2, PSMG1, CASC3, RAB2A, COX4I1, PARP2, CHP1, PAM, USP33, FRMD6, HYCC2, TAF9B, C17orf58, FARSA, HCK, GPR108, SLC35D4, ZNF184, PABPC1L2A, CMSS1, PNMA2, IMPA1, NDUFAB1, CTXN3, FKBPL, PTRH2, SELENOI, DHRSX, SEC61A2, ABCB1, NDUFAF5, INPPL1, ZNF785, C19orf47, SLC6A12, FOXQ1, SACS, SYP, PLD3, PSMD13, MAPKAPK3, MECOM, REEP5, CRTAP, GSTA4, VPS35, GATAD2A, SOX6, TSG101, AIG1, DNAJB1, TBX6, IMP3, TMEM17, OLFM2, GRK5, GLIPR1, SELE, COQ10B, DRG1, TMEM216, OTUB1, CCAR1, STMN4, OCIAD1, DYNC1LI2, COL9A1, NOTCH4, SYNJ2BP, MFSD2A, PEAK1, ATP6V1B2, RAB27B, SCRN1, CERS4, YPEL4, KLF2, TOMM34, EXOSC5, PNMA8B, QPCT, MGAT1, MSH2, MBTPS2, C5orf22, SLC25A36, TAC3, WDR46, PIK3CB, TOMM22, OPN3, RLIM, TXLNA, THYN1, HSPA14, GAD1, TRIQK, NFU1, PHF21A, GDA, MB21D2, XK, HSF2, BBS12, AMOTL1, RGS7, ATP5MC3, CWC15, NOTCH3, HINT1, FOXN3, NARS1, VWC2L, SLC27A2, TLN2, CHMP1B, MAP2K1, ANKRD40, FYCO1, BEX3, ACTN2, ZDHHC15, GLS, EBF4, SAMHD1, LTA4H, FLRT3, PCP4, CDCA5, FAM120AOS, AK5, ESAM, TRPV6, MYO10, FLT4, PJA1, GPRASP1, UQCRH, NXPH2, SLITRK4, ZEB1, ENY2, ATP6V1F, TOMM70, MAT2B, NCEH1, C14orf93, KCNB2, PDCD5, THAP10, DYNLL1, PTPRB, RAI14, MYO1C, MT-CO2, PRPS2, IDH3G, BPNT2, MAPK6, RGMA, ARRB1, CXCL5, DOCK3, MEST, ABRACL, SLMAP, PPM1H, LEAP2, BCL9L, VMA22, SMO, MORC2, KANK1, CCDC97, KCNJ14, CMAS, PLCXD2, MRAS, SPACDR, ZNF275, ASCL1, LGMN, MT-CO3, ZNF385A, SMIM26, APMAP, LDOC1, PPP1R14C, TUBB4B, TSNAX, SYPL2, RIT2

Column: pbio.3002607.s029.xlsx-C2vsCO-Unnamed_1
Genes (760): TFDP2, KCNMB3, CRELD2, LGMN, NAT16, SDC1, CXCL12, C17orf75, FFAR4, CYP11A1, CAT, RNF43, NGB, NFKBIA, FGGY, YY1, AGPAT1, FASTKD5, ELOVL7, SPECC1L, S100A4, MISP, NOG, DES, TCN2, GLB1L, ECHDC2, CLIP2, TNFAIP6, SPOCD1, VMA21, FCHO1, CP, PPP1R16B, ITM2C, SH3BP2, ALDH5A1, WNT7A, A2ML1, TRIM13, FOXD4, RPL17, OGA, COX18, TCEAL1, TAF1D, ZBBX, SAMD1, ZNF665, CETN3, PANK2, ALMS1, MYOZ1, HMGN2, PLCXD1, ACMSD, GPX3, TCTN1, AMD1, DECR1, TMA16, EGR2, MR1, TTC9B, DNAH7, CELSR3, MTMR10, PAFAH1B3, BCKDHB, MAP3K15, LTB4R2, TNFSF4, DHRS7B, RIPOR3, FOXD4L1, PLCXD2, CKMT2, PTPRG, NCBP1, HMG20B, TTC39A, CEP83, IVD, RAB2B, CCP110, GART, CLTB, MAP4K4, CIP2A, C12orf75, ZDHHC22, KCTD20, HOPX, KCNJ9, BTBD6, CEP290, SERGEF, IGSF3, KREMEN2, VEZT, HIRA, PCDHGB2, EPB41L1, CD38, FAM171A2, CMTM4, ATP1B3, TOP1MT, C6orf62, FREM3, C22orf31, CCDC171, ZNF853, FOXO4, BRD9, EPCIP, TBR1, ZNF730, RIBC1, PIGM, QDPR, KPTN, LARP4B, HSPA2, SLC38A2, POLR2H, SULT1B1, NRP1, KLHL14, ZMYND12, SETD2, DIAPH1, SERPINE2, CYP24A1, CHST6, ALDH1A1, FHIP1B, SIRT4, LY6G5C, MYLK3, LEPR, CDC42BPG, MTRES1, CNKSR3, TANC2, SLC35H1, FCN1, SGK1, GAREM2, SLC6A12, CREB3L4, TMEM275, POU6F1, PLGRKT, FAM13B, ANXA2, RGL3, C1orf54, VGF, PNPLA6, MSRB1, ARAP3, SPAG16, ARRDC4, JAG1, NPL, IQGAP3, MRGPRF, ADGRF5, IMMP2L, FTL, LDAF1, SACK1D, KLF8, CA5B, NPY1R, STK35, TMEM116, NPTX1, CDK18, MPV17L2, WDR64, POMT1, ZNF772, NIM1K, GLI1, SULT1C4, PFKP, MSN, MT1E, PCYOX1L, EFR3B, EHHADH, THOC1, MLANA, ZNF518A, TAFA3, ABI1, PRSS35, RNF220, ADNP2, MARCHF8, PNPLA4, HARBI1, SETD1A, RER1, CC2D2A, CDK2AP1, GCKR, RNPC3, ACAA2, TEX48, FLNA, MYO7B, AP4B1, SLC35G2, DDOST, EDEM2, CTH, ZNF652, MAP4K2, SMYD2, MPPED2, CCDC160, ODC1, TMEM209, CHRAC1, CHGA, UACA, PCDHGA4, SLC16A14, CISD2, FAM124A, LRRC34, C19orf12, CSNK2A1, TAF1, GIPR, STK4, FZD9, TAGLN, NF2, SPACA6, EIF4E1B, KIAA0753, PPARG, VWA2, HS6ST1, ANXA1, HMGB2, SNX27, CASP10, ZNF69, PLK5, PLD2, GFOD1, RSPO3, LYG1, CASP9, SLC14A1, DNAH14, SPATA6, ANP32E, P2RX7, HEXD, FSTL1, EIF3F, PTPRF, HMGN1, HRC, ZNF467, SNAI2, CHODL, KCNJ10, SLC6A9, NWD1, FAH, EDN1, GGT5, FADS1, RPS6KA5, SLC16A6, ADAMTS2, CREBL2, HNRNPA1, CA5A, KLHL27, ACY3, LMO1, SLC5A11, CPM, EIF2B1, ARRDC3, DMGDH, ZMAT1, TMEM254, TFCP2, SLC31A1, CSRP1, COL27A1, ACSL5, PTPRU, CLUL1, SCRG1, CLASRP, EMX1, KCNC1, THSD4, UBAP2, SLC49A4, ELMO2, MEFV, ACTG1, EARS2, HDAC9, ARRDC2, DUSP4, AQP6, HSPG2, COX10, CCDC138, C1orf216, HSDL2, GOLGA8M, DNAJC28, HLF, ZNF547, ACSS2, ADAMTS15, NEFH, LYRM1, SHISA6, HMCN2, PDE4DIP, C1QTNF7, GTF2H3, TLCD1, CNNM3, MRPL30, CENPV, MATN3, WNT8A, ZNF442, PRTG, SMTN, TACR2, CNOT9, TMCC2, CH25H, H3-3B, AK4, TBX2, DIP2A, BCL2L1, TTC14, TUBA8, MRO, FSAF1, OPRK1, DDIT4L, RNF8, OVCH1, GJA5, MCHR2, ORAI2, ANKRD30B, POLR2G, TMEM161B, RAD51AP1, THAP6, ILRUN, C4orf50, POGK, VAV3, CAB39L, ANLN, NRIP2, GLRA1, PLEKHD1, ZNF32, SULT2B1, DNAJC18, ABCA7, PLXDC2, VPS8, IP6K2, DMAC1, ETV2, PDE10A, NPR1, FGF10, ARHGEF15, ADM5, COX17, MTF1, IFT140, VIPAS39, SOCS4, TEX53, CHCHD7, RERE, SLC47A1, COL4A1, RHCE, HEMK1, SCG3, ADGRF3, RGPD3, ALG13, ST8SIA1, DNAAF9, DDX20, ATF7IP2, GIT1, KIF5B, CTCF, BAALC, LDHAL6A, ZNF704, ROPN1L, KCND3, KIRREL1, CA12, C1QTNF1, CCN4, LCOR, CEP19, SLC25A18, TET1, AGBL1, NEMP1, MON1A, PALM3, RABL3, SOX12, DTX3, TNNI3K, DCAF11, MAP1LC3B2, SAP30L, ALDH4A1, HSPA8, IGFBP7, PABIR3, AHCYL1, MAX, ELK1, MEIS3, MYO1B, PHYHD1, FARP1, DIO3, INSYN2A, THOC6, APLN, SESN1, EIF4A1, PAMR1, LMCD1, RNASEL, CD8B2, ERP44, TPM1, TMED4, LIX1, CYP4F11, CD93, HERPUD2, HSP90B1, CNFN, CSKMT, LMO3, PIP4K2B, RIIAD1, ZNF334, STARD10, HEXIM1, NEK1, CBX5, MRPS6, SP140L, PLA2G4A, MXI1, FBN3, ZNF736, DOK3, TSPAN4, ARSG, ACOX1, S100B, CNNM1, PITPNC1, GPCPD1, DNAH5, CFDP1, TIFA, PRDM4, ZNF488, ZDHHC23, KCTD15, FAM171A1, SLC25A48, FADS2, SCGN, SLC45A2, TIMM8B, COL11A1, GIPC2, MLF2, MEPCE, DNAJB11, WDR31, INKA2, SUPT7L, CD81, FRAT1, SMPX, PIEZO2, SPTBN5, KCNK12, PCDHGA6, SLC1A6, HOOK2, TRIM66, PODNL1, TMEM107, KIAA0930, LCLAT1, PCDHGA7, ATP1A4, ELP2, SLC35G6, ZNF592, TXNIP, LRRN2, F13A1, KLF5, PLCD1, SERPINA5, IFITM3, FKBPL, KANSL1, DPH6, GADD45A, MYCBPAP, ZKSCAN3, RPLP0, TOX4, NEK8, RASL10B, SVIL, SLC24A1, PIF1, NCK2, MYCN, MED29, OR7A5, FCF1, AIG1, PAF1, MGP, MAOA, HSD17B12, TIMP1, RPS5, CC2D1B, S100A6, CRISPLD1, CCDC74A, SDSL, ICMT, RGS20, ITGB4, MCM7, FAM107B, PCDHGB5, TMBIM1, EMCN, CHID1, KCNN1, LRR1, SSBP3, LMOD1, ADORA1, ZNF571, MT1H, LRTOMT, JAK3, ITGA1, SHC1, CIMIP6, TRIO, ZMYND8, RHOQ, TXNDC11, RASEF, ZNF280B, DDX39A, COL4A3, ANKRD39, RTN2, C1orf94, TRIM45, PRELP, TMCO1, MTG1, ENTREP3, SPG21, RPRM, ADAM15, HOMER3, EBF4, FRAT2, ABCB1, ADCY5, DNAJC12, FIZ1, TDRD10, ZSCAN23, LEAP2, TRIP10, ADRA2A, MID1IP1, SYTL1, NR2E3, ZBTB12, PALMD, ALPL, HFE, ZNF843, MAGT1, FBXO2, TATDN2, LRRC4B, TLCD3B, SLC25A33, SLC6A4, ZNF701, ARHGEF10L, LGALS3, CLMN, INTU, ME2, SLC22A5, RASGEF1A, MYO5C, ACTA2, DRD1, GPR156, EZR, TCTN3, PPDPF, LRRC1, BBS4, COL4A4, KCTD16, PISD, SLC4A11, SHE, MT1F, N4BP1, RNF24, ADCY4, USP31, PNOC, HSD11B2, HTR1E, IL1R1, FANCC, LAG3, SSU72, CARHSP1, DUSP19, LGI2, PRDM8, JADE2, GPR108, SLC25A37, SLC12A3, CDKN1C, RIDA, STK36, EPAS1, HARS2, ARHGAP19, COX15, LRRC4, LMO4, SPAG5, COPZ1, CDC16, PDE7B, LIPH, HTR4, SLC5A3, MRGBP, CCL4L2, WDHD1, RPL41, PTGER1, MVP, PTK6, OR7C1, MAPKBP1, JAKMIP2, SCAF11, RPS2, PIR, PTPRT, PIK3IP1, TRIR, CCDC80, PPP1R1A, GGA2, KLHL17, PTMS, MLLT3, COA4, AMPD2, USP4, LAMB3, ZNF274, IFITM1, UNC13D, ENKUR, C3orf70, MRPL13, ADCY2, ZSWIM9, ISYNA1, ACP7, TIAM1, MACROD1, EPHX2, SH2D1B, HSD17B8, TUBB2B, IP6K3, RABGGTA, PNPT1, CATSPERG, TSNAXIP1, UBE2Q1, RND2, NSMCE1, CHCHD4, NOL3, TEKT2, TOMM20L, PCDHGA5, MDK, SIDT2, SEMA7A, ITPKB, PRR13, CNST, ROBO3, AGAP1, CIC, CCDC69

Column: pbio.3002607.s031.xlsx-C1vsCO-S7_Data_Differentially_expressed_proteins_in_the_Knight_ADRC_Knight-C1_vs_Control
Genes (68): FSTL1, LYN, GRB2, CKAP2, BCAN, NID2, RAC1, TPT1, YWHAQ, BMPR1A, SECTM1, EPHA5, SET, PAFAH1B2, DPT, KIRREL3, SFN, PTH, TPI1, SCARB2, SEMA6A, ING1, IGFBP7, CTSD, MFGE8, HSPA8, XPNPEP1, CDH5, RPSA, NRCAM, CNTN1, CCL15, FRZB, STIP1, IGFBP2, GFRA1, CTF1, SNRPF, KIR2DL4, AMH, HSPD1, CADM3, CDC37, STX1A, SMOC1, SERPINA3, GDI2, NCAM1, COTL1, NMT1, ERBB3, PRDX5, H2AZ1, VSIR, NTN1, ARPP19, PRKCZ, UCHL1, HSPA1A, DIABLO, ERP29, CXCL12, HGF, PTPN11, MDK, SERPINA6, H2BC21, MAP2K1

Column: pbio.3002607.s031.xlsx-C2vsCO-S7_Data_Differentially_expressed_proteins_in_the_Knight_ADRC_Knight-C2_vs_Control
Genes (439): TIMP1, C2, CD300C, ARID3A, TPM2, CXCL8, IBSP, TNFRSF1A, GPI, GSN, BCAN, CPE, CADM3, PRKCZ, PROC, PRDX5, ACP5, VEGFC, SKP1, PSMA6, SIRT2, REN, IL17B, S100A6, IL4, CAMKK1, PLA2G5, PLA2G10, GNS, CLC, BTC, IL34, CLU, KIT, C1QBP, ENTPD1, ATP5PO, TNFSF11, CDON, BMPR2, CST7, CCL5, WIF1, FST, GSTP1, MBL2, CDH1, FGF9, NID2, PRKCD, CXCL13, CTF1, CCL22, EIF4EBP2, IL10RA, TBK1, RPS6KA5, SLITRK5, CCL24, HSD17B10, IL12RB2, HPGD, NR3C1, PDE1A, PRKACA, MFRP, EFNB3, FGF12, KDR, CDNF, CFD, IL18R1, PAK5, PDE7A, EPHA2, SEMA6A, AMIGO2, CDH15, ADAM9, SMOC1, CNTN4, ANGPTL3, BSG, SLITRK1, MPO, PCSK7, PTHLH, C5, OSM, MPL, PRSS22, CD109, AGR2, PTGS2, IL10RB, CRTAM, AREG, BCL2, DCN, HIF1A, TNFSF15, FGF1, NTN4, PEX5, CTSH, BCL2A1, CRELD1, IL1RAP, ARSB, GHR, SEZ6L2, MMP13, MMP14, ESAM, SHC1, SERPINA1, NCAM1, IGFBP4, PRTN3, SELE, AURKB, CA13, CTSE, S100A12, FGF5, CHEK2, HSPA8, CKAP2, CYP3A4, CHKB, CMPK1, IL3RA, DSG1, IGF2R, ADGRE2, IL5RA, SPP1, YWHAE, CCL20, CNTN5, HAMP, DKK4, IL2RG, ZAP70, HMGB1, KYNU, CRK, APOE, NCR2, GPC6, GFRA3, CCDC80, ACVRL1, SPOCK2, KAT6A, HK1, BCL2L2, DPP7, DNAJC19, TNFRSF9, MMEL1, S100A9, ASAH2, CTSC, NTRK3, TNFRSF18, PDGFRB, KIRREL3, IL36A, PLG, CSF3R, CD200, BCL2L1, COL18A1, EDAR, ACE2, SH2D1A, F5, SLAMF7, PKM, BGLAP, CTSF, CCL1, AFM, CCL21, NLGN4X, GRAP2, CASP10, INSR, CD47, HAPLN1, EPHA10, SBDS, FLRT1, H1-2, CHST2, IL1RN, IL20, MBD4, GRN, IL37, CLEC7A, PTK2, PTPN2, IL36B, AZU1, GSTA3, PPP3R1, VAV1, TNFRSF11B, LTBR, CYCS, LGALS9, IGFBP7, IL17D, ERBB3, CD36, CCL13, MSLN, CALR, SERPINE1, TGFB1, MAPKAPK5, TPO, PRDX6, KLK14, NOTCH1, HDAC8, DKKL1, EPHB2, NACA, MDM2, STK16, HEMK2, PIK3CG, CA4, PSPN, PROK1, CSF1R, IL1R1, TSLP, JAML, GFAP, PRLR, PAK6, ERP29, ANGPT1, GRK2, CD177, LGALS4, EPS15L1, STX1A, TNFRSF13B, LRP8, KLK8, MSN, AGER, JAM2, CCL27, CSRP3, HSPD1, MATN2, C7, DDR2, TGFB3, ANGPT2, RNASEH1, NBL1, NMT1, NOTCH3, KREMEN2, EPHA1, RPS3A, MAPK11, HGFAC, EGFR, SPARC, CFHR5, IGFBP6, ADGRG5, CNTF, PRDX1, IFNB1, CDKN1B, SSRP1, ASGR1, GPNMB, FGF7, MMP3, DCTN2, CXCL6, PGLYRP1, TNFRSF17, GREM1, DLL4, THBS1, CFC1, ANXA1, RAD51, DHH, CD63, BMP6, CNDP1, TNC, ICAM2, CCL4L1, TNFSF13B, ERBB2, SNCA, ACAN, IL23R, NME2, CD40LG, VSIR, TACSTD2, FABP5, SEMA5A, CCL11, PDXP, MMP17, FAM3D, NRP1, EDA, MSTN, JAM3, COL23A1, MAP2K4, CADM1, CDH5, IL22, CX3CL1, KPNA2, ADAMTS15, SEMA3A, A2M, FGFR2, CXCL10, TNFRSF11A, CAMK2A, IL6, AURKA, VIP, NTRK2, CD226, ATP5F1B, IDS, TBP, P4HB, CA10, IL11, RPSA, FGF6, LDHB, EEF1B2, MATK, STAB2, SHH, ENTPD3, DDR1, TNFRSF1B, RXFP1, TLR4, CSNK2A1, ACVR1B, OPCML, MAPT, NTRK1, CD22, IL2RA, TYK2, ICAM5, CXCL1, IL17RA, MMP9, ISLR2, LCMT1, CLEC11A, SFTPD, H2AZ1, SERPINA3, FGF4, UNC5D, FGF8, IL6R, CD200R1, IL24, CRLF2, TEC, IGF1, BAD, NRCAM, GP6, TNFSF8, MRC2, CD84, KRT18, PDE5A, HMGN1, HTRA2, FCGR2B, IFNL1, GDF15, SPARCL1, GPD1, KLK3, DDX19B, PDCD1LG2, KLK12, PLAUR, EPHA5, PECAM1, INHBA, CCL15, ANGPT4, UBE2L3, NEGR1, EFNB1, VCAM1, KIF23, VTN, MEPE, BMP7, LGMN, CAMK2D, L1CAM, GP1BA, PLXNB2, EFNA4, IGFBP2, WFIKKN2, NOG, APOD, F9, CHL1, NXPH1, FGF16, WNK3, AFP, CAPG

Column: pbio.3002607.s031.xlsx-C4vsCO-S7_Data_Differentially_expressed_proteins_in_the_Knight_ADRC_Knight-C4_vs_Control
Genes (455): THBS4, CCL20, MAPKAPK5, PRDX1, EIF5A, EIF4G2, IL2RA, TNFRSF13B, BCL6, ADGRE2, MAPKAPK3, EIF4H, PSMD7, FST, PTEN, CPNE1, PIANP, MEPE, FGF8, MFGE8, AREG, KREMEN2, PGK1, CRISP3, PRDX5, MRC2, CD36, ACVR1B, PIK3CG, CCN6, H2BC21, PLG, MIF, TOP1, OPCML, CXCL5, PDPK1, GRK2, KIRREL3, SPHK2, WNK3, MMEL1, TNFRSF1B, BAD, RASA1, BMP6, CNTFR, CHKB, RTN4R, IL6R, FGF7, TNNT2, CCL1, SGTA, PDXP, GPI, PDE11A, LGALS4, H2AZ1, CCL23, EFNA4, YWHAZ, ENTPD1, CD177, ACVRL1, CMA1, MFRP, FN1, GSN, MMP2, LUM, PRL, ADGRG5, SLAMF7, NACA, DYNLRB1, KLRK1, BIRC7, PTPN11, PRSS22, HAMP, EFNA3, CST7, NID2, TBP, PLXNB2, TNFRSF11A, GNLY, GPC6, S100A4, STK17B, IDS, PEX5, ARTN, ZAP70, CTSD, PDE4D, MAP2K4, SERPINA3, CAMK1D, PAK6, DNAJB1, AURKA, SOD2, MAPK8, CNDP2, PRKCB, CCL3L1, IL2RG, HNRNPAB, CASP3, NID1, FYN, FGF5, ABL2, PPID, KIT, GPNMB, NTN1, TNFSF18, FLRT1, FCGR2A, HSP90AB1, TGFB1, TPM2, VTN, CAMK2D, PECAM1, KYNU, IL17RC, PPIF, CD84, HSD17B1, TNFRSF11B, CA3, VTA1, OAS1, CSF3R, CXCL12, PRKCI, EPHA5, SMOC1, L1CAM, LCMT1, MDK, AFM, TNFSF11, ESR1, ANXA1, HMOX2, PLCG1, KLK8, RAD51, AKR1A1, ACE2, LILRB1, MSN, UCHL1, NXPH1, EPHA10, CMPK1, NOG, FCN1, BRF1, IL34, STIP1, TNFRSF18, CA13, JUN, SEZ6L2, PTN, EPHB4, DBNL, H2AC25, PRDX6, EPHA3, GSTA3, IL3, TK1, PRKCZ, IL11, PDCD1LG2, CAPG, PROC, UBB, HGF, PRLR, NBL1, CTSG, SET, CD22, METAP1, ANK2, GSTP1, DKKL1, TNFSF8, PON1, CDH3, AHSG, BTC, CTSS, CXCL1, TGFBI, CSF1, CD27, ACY1, ANXA2, PTPN1, PTPN6, PSMA2, PTPN2, FAM3D, HDAC8, RAC1, PA2G4, SIGLEC6, CLC, PDGFB, HNRNPA2B1, CTSC, CRLF2, NRXN1, LRPAP1, UBE2G2, SERPIND1, ARPP19, SLITRK1, HAT1, SFN, GFRA3, MMP17, FSTL1, TYK2, SPP1, STUB1, RPS6KA3, SPOCK1, CAMKK1, TNFRSF9, SELP, PCSK9, DCTN2, TNFSF13B, IL2, RSPO3, SYNCRIP, EPHB6, NME1, MPO, BMPR2, LGMN, LILRB2, IGFBP5, CD300C, IFNA2, RETN, MAPT, ADAMTS4, IL15RA, AIMP1, S100A9, CHGA, CD47, CKB, RBM39, CYP3A4, PKM, APOE, SBDS, PROK1, LGALS2, INSR, ERBB4, SNX4, NAPA, SHC1, EEF1B2, CD4, STK16, LGALS9, IL36B, UNC5C, FRZB, RARRES2, COMMD7, KLK3, NAGK, CAMK2B, UBE2L3, SERPINA6, PLAT, CD59, OMD, IMPDH1, CA7, FLT3, PGM1, MAP2K2, CSRP3, LMAN2, TPO, PRSS27, YES1, C5, CAMK1, CDC37, CSNK2A1, LMNB1, DAPK2, YWHAB, GP1BA, RAC3, GAPDH, LGALS8, LY86, PDGFRB, TPT1, DYRK3, PDK1, CFHR5, TLR4, CD63, PRKACA, COTL1, MATK, NOTCH3, DPP7, PRKCQ, NPPB, HTRA2, PDE2A, ASGR1, BGLAP, POR, BMPER, PDIA3, LIN7B, IGFBP7, APCS, CLU, DCTPP1, KPNB1, CD93, RPSA, HAAO, CLEC11A, AFP, IL37, UBE2I, TPM1, KLK14, CSK, CFD, ENTPD3, PSME1, LTBR, EPHA1, SELE, KDR, HIF1A, CD274, DDR1, ASAH2, IBSP, PLXNC1, CA4, DUSP3, H3C1, KLK13, ERBB2, OSM, MAPK11, PDE7A, ADAM9, SERPINA1, HSD17B10, EIF5, DDR2, CDH15, NSFL1C, PPP3R1, CRK, DYNLL1, YWHAQ, SEMA3E, PAFAH1B2, CASP10, ARID3A, BTK, IFNL2, MAP2K1, CD80, DSG1, CBX5, LRRTM3, PRKCA, SHH, LSAMP, APOD, CD48, LRRTM1, ICOS, CD163, CD209, CKAP2, RGMA, JAK2, ENTPD5, IL1RN, EDA, CCL14, LRRK2, EPB41, IL36A, EPS15L1, IL20RA, BCL2L1, CKM, HHLA2, MBL2, FGFR4, XRCC6, HDGFL2, CCL13, RXFP1, FGF16, IL1RAP, SSRP1, CALR, LGALS3, VCAM1, IMPDH2, KLK12, AURKB, C1QBP, APOB, CCL28, NLGN4X, TIMP2, SOD3, ING1, P4HB, SRC, IGFBP2, STAT3, IDE, MMP16, AIP, STX1A, S100A6, FGF9, LAYN, BCL2, AKT2, PGD
